Paper: PMC10810830
Gene lists read by software from the paper's tables and supplementary files (Rummagene). Names were converted to human gene symbols, whatever the organism studied; row order is not kept.

Column: 41598_2024_Article_52276.nxml-Table_2-Gene
Genes (7): AGTR1, AXIN1, SLC18A2, KIAA0319, PCDH8, PDE6H, TAC1

Column: 41598_2024_52276_MOESM3_ESM.docx-0-Name; 41598_2024_52276_MOESM3_ESM.docx-1-Name; 41598_2024_52276_MOESM3_ESM.docx-2-Name; 41598_2024_52276_MOESM3_ESM.docx-3-Name; 41598_2024_52276_MOESM3_ESM.docx-4-Name; and 5 more
Genes (39): PDE6H, NRXN3, SCN3B, SLC18A2, CADPS, TH, KIAA0319, KCNJ6, CDK5, AXIN1, KLHL1, AGTR1, SLC6A3, PCSK1, TAC1, EN1, DLK1, ATP6V1H, CLSTN3, PCDH8, DDC, AMPH, SCG2, ATP6V0D1, HPRT1, PEG10, GCH1, SV2C, ERC2, NECAP1, RET, RIT2, RGS4, SYNGR3, UCHL1, CHGB, SYT1, PIN1, FGF13
